Paper: PMC10696161
Source: Rummagene, which extracts columns of genes from supplementary tables. Genes are given as human symbols even where the study used another organism, and not in the table's order.

Column: CTM2-13-e1463-s001.docx-0-GENE
Caption: SYNE1 and ZNF282, and three had X‐linked missense mutations (AKAP4, PLXNB3, and SRPK3) (Table **S1**)  Supporting information  Click here for additional data file
Genes (6): AKAP4, OBSCN, PLXNB3, SRPK3, SYNE1, ZNF282
